Paper: PMC6853055
Gene lists read by software from the paper's tables and supplementary files (Rummagene). Names were converted to human gene symbols, whatever the organism studied; row order is not kept.

Column: fonc-09-01173.nxml--Targets
Caption: 69. Several miRNA have been reported to interact directly with PVT1 in different cancers (**Table 1**)  Examples of PVT1-interacting microRNAsCDK1VEGFCSMAD3RUNX2-LASP1HIG2ATG3YAP1ANGPT2 and CTGFHK2CD151, FGF2YBX1MEF2CGREM1SLC7A5MMP9Beclin 1E2F2c-METSERBP1ULK1IGF1RTwist1Notch2
Genes (18): ATG3 CDK1 E2F2 GREM1 HILPDA HK2 IGF1R LASP1 MEF2C MMP9 RUNX2 SERBP1 SLC7A5 SMAD3 ULK1 VEGFC YAP1 YBX1
